Paper: PMC8463615
Source: Rummagene, which extracts columns of genes from supplementary tables. Genes are given as human symbols even where the study used another organism, and not in the table's order.

Column: 41467_2021_25768_MOESM15_ESM.xlsx-Supplementary_Data_12-Unnamed_2
Caption: 1.18 × 10−9, pHEIDI = 0.21, IBD (pSMR = 2.91 × 10−10, pHEIDI = 0.**12**)  Supplementary Dataset 12
Genes (60): AGER, ATF6B, ATP6V1G2, BRD2, BTNL2, C4B, C6orf47, CSNK2B, CUTA, CYP21A2, DDAH2, DDR1, DDX39B, EGFL8, EHMT2, FKBPL, HLA-B, HLA-C, HLA-DMA, HLA-DOA, HLA-DOB, HLA-DQA1, HLA-DQA2, HLA-DQB1, HLA-DQB2, HLA-DRA, HLA-DRB1, HLA-DRB5, HLA-E, HLA-F, HLA-G, HSPA1B, LST1, LTA, LTB, LY6G5B, LY6G5C, LY6G6C, MICA, MICB, MSH5, NCR3, NOTCH4, POU5F1, PPT2, PRRC2A, PRRT1, PSMB9, PSORS1C1, PSORS1C2, RPP21, SFTA2, TAP1, TAP2, TNF, TNXB, TRIM26, VARS2, WDR46, WHR1

Column: 41467_2021_25768_MOESM14_ESM.xlsx-Supplementary_Data_11-Unnamed_2
Caption: unique genes survived the HEIDI (HEterogeneity In Dependent Instrument)-outlier test (Figs. S41–44, Supplementary Data **11**)  Supplementary Dataset 11
Genes (93): ADO, AHI1, APEH, ATG16L1, BACH2, BANF1, C1orf141, CARD9, CCDC116, CD37, CD40, CD5, CD58, CD6, CELSR3, CIMAP1B, CUL2, DAG1, DHRS11, DKKL1, EAF2, EEF1AKMT3, ENTR1, ERAP2, FCRL3, GFI1, GGNBP2, GMEB2, GPBAR1, GPR25, GPX1, GSDMA, GSDMB, IKZF3, IL12RB2, IL23R, IL33R, INKA1, INPP5E, IQCB1, IRF1, IRGM, KLHDC8B, LNPEP, MAST3, MMEL1, MPV17L2, MYO19, NPEPPS, NTN5, ORMDL3, P4HA2, PARK7, PGAP3, PIM3, PMPCA, PRXL2B, PTGER4, RBM22, RBM6, RNASET2, RNF123, RPS6KA2, SAG, SCO2, SEC16A, SLC15A2, SLC22A4, SLC22A5, SLC26A6, SLC2A4RG, SLC30A7, SLC6A16, STAT5A, STMN3, TBKBP1, TNFRSF14, TNFSF14, TRAF3, TTC34, TUFM, TYMP, UBA7, UBE2L3, YPEL1, ZC2HC1A, ZGLP1, ZMIZ1, ZNF300, ZNF746, ZNF777, ZNHIT3, ZSCAN23
